Paper: PMC2795087
Source: Rummagene, which extracts columns of genes from supplementary tables. Genes are given as human symbols even where the study used another organism, and not in the table's order.

Column: v1.xml-Table_1-Gene
Genes (20): ANXA2, ATP5F1B, CCDC12, CETN2, CMTM6, CPS1, EP300, GAPDH, HMGCS1, IFI30, MAP4, NAP1L1, NT5C, NUCLEOLIN, NUP160, RPS3A, SLC1A5, SNRPA1, SOAT1, TMBIM6

Column: v1.xml-Table_2-Gene
Genes (39): AAAS, ACTB, AHNAK, CCNB1, CCT7, CFL1, CPSF1, DDX49, DEGS1, DHX9, DNMT1, ECPAS, EEF1E1, EIF3F, GAPDH, GPN1, H2AC25, HLA-B, HMGCS1, HNRNPC, LDHA, LDHB, MAGEB2, PDCD4, PIK3R4, PKM, PRDX5, PRKCI, PRRC1, RAN, RPL10A, RPL19, RPS11, SMC3, SNRPG, SPCS2, STT3A, TMED10, TSC2

Column: v1.xml-Table_3-Gene
Genes (31): ACTB, ADSL, AHNAK, ASS1, ATP5F1B, CCT7, CPS1, CPSF1, ECHS1, EEF2, GAPDH, HMGCS1, IFI30, IMP3, KRT18, LDHA, LDHB, MTAP, NOMO3, NUP160, PKM, RPL10A, RPL12, RPL19, RPLP0, RPS11, RPS17, SERPINH1, SNRPG, VCP, VIM
